Paper: PMC11649301
Source: Rummagene, which extracts columns of genes from supplementary tables. Genes are given as human symbols even where the study used another organism, and not in the table's order.

Column: table_s4_bbae655.xlsx-Sheet1-Table_S4_Table_of_Signature_genes_for_Atherosclerosis-related_cells_scPAS_cells_VS_scPAS-_cells
Genes (475): ID4 RGS2 ESD ITGB2 ECRG4 PAWR GSN RAMP1 ACTC1 NKG7 F13A1 CLU NR4A2 NFIA EGR1 ADIRF UBALD2 RNASET2 ISLR PABPC1 HLA-DRA CCN2 COX7A1 GEM SLC25A4 SFRP1 CCL3L1 PIM3 MYL9 FAM114A1 SPINT2 PSMB9 HLA-A MNDA RCAN2 ELN TYMP S100A8 IGFBP3 S100A13 CD151 CCL4L2 IFI30 LHFPL6 TIMP3 GPNMB SELENOM CTSC PPP1R12B IRF1 CRIP2 ALOX5AP PTMS PMEPA1 CTSW ADH5 PCOLCE2 FCER1G UCP2 TFPI2 VCL TXNIP HLA-DQA2 CYTIP C12orf75 SERPINA1 RBPMS CYB5R3 ZFP36L2 STK4 MFAP4 CPVL HLA-DRB5 FXYD5 CXCL2 LTBP1 NEXN IFITM3 TMSB4X TPM2 PLA2G2A HCLS1 COXFA4L2 CD68 LRP1 PLN SMOC2 CD74 SPARC PGRMC1 PPIC SSPN APOD CD59 HLA-DRB1 CD63 TNF IGFBP2 SAT1 EFEMP2 C1orf162 SFRP4 TNFSF9 CYBRD1 COL1A1 PRDM1 ABI3BP PLAC9 BEX3 ISG15 DSTN HLA-DMA FMO2 FBLN5 CXCL3 GZMM LTB ITGBL1 KANK2 CD79A SRGN PRELP ANTXR1 NDN CD52 COPRS MFAP5 ARHGDIB APOBEC3G FN1 LYZ GPX3 MARCKSL1 COL6A2 COL8A1 AKAP12 IFNG CKLF HLA-DMB IGFBP6 C12orf57 TIMP2 DUSP2 HCFC1R1 FXYD1 ARL4A FLNA SPI1 CTSK PMAIP1 FBN1 DDIT4 TCEAL3 CFD CD69 ID3 EFEMP1 ADH1B APOE CCL5 PYCARD GPSM3 CNN1 STK17B GIMAP7 THBS2 EZR TPM3 HLA-DQA1 CAV1 PMP22 GZMH ABCA8 CCL3 CTSS SLC2A3 BIRC3 STK17A IL2RG HMOX1 DNAJB1 CAV2 S100A9 LTBP2 CSRP2 TMSB10 EVI2B COL18A1 GZMK CCL4 PLAUR LST1 CRYAB EID1 PPP1R14A CD3E C1QTNF1 SORBS2 GZMA LMOD1 DPT COPZ2 PI16 C5AR1 PTN GIMAP4 ACTN4 MXRA7 BGN FBLN1 ACTN1 ARL4C TAGLN TPM1 DNAJA1 TNXB PTPRE MGST1 FABP5 CD3D S100A6 MCAM COL14A1 ILK TCEAL4 SPARCL1 GMDS JPT1 NNMT PDGFRL FERMT2 SLPI DKK3 ELF1 BTG1 GPR183 CD44 HLA-DPB1 NENF RGCC AREG NFIC EFHD2 LIMCH1 FCGR3A COL3A1 PTGIS MS4A1 MGST3 C1QA VCAN KLF6 TNFRSF11B ADI1 AIF1 TINAGL1 RAB34 CCDC3 GAS6 TNFRSF1B SGK1 DEPP1 RRAS PLIN2 DCN AOPEP SELENOW RESF1 CST7 FCN1 LIMD2 CCN5 HLA-DPA1 TIMP1 CAVIN3 TSC22D1 MYLK CP PCOLCE C1QC CXCL8 NCF1 ACTA2 RARRES1 APBB1IP IL1B MYH10 SOCS1 VEGFB RGS1 IER3 INMT ISG20 ITGB5 NFIB ZNF331 DOK2 CYBA MMP2 SFRP2 HERPUD1 CSRP1 GMFG MAFB CD83 SVIL TUBA4A TGFB1I1 CTSH MSRB3 PTGER4 LRRC17 FCGR2A CORO1A VAMP8 TAGAP LEPROT UACA PDE5A LMCD1 MYH11 SOD3 CD3G C3 INSIG1 MGP PFN2 LTBP4 FILIP1L C1R CD9 LAPTM5 TSC22D3 CPE PRRX1 LCP1 MCL1 LSP1 EFHD1 IGSF6 PLEK NCOR2 PEBP1 MT1X ASPN CD2 PRSS23 B2M ITGA8 LGALS1 TNS1 FOLR2 CD37 PCDH7 FBLIM1 IL1RN MT1E TFPI FGF7 BCL2A1 MXRA8 GUCY1A1 ATP2B1 FHL1 ARPC3 REL FYB1 NR2F2 TMEM47 CCN1 DDX21 CYRIB ITGA4 SYNPO2 ANGPT1 CTSF GSTP1 SMAP2 S100A4 SERPINF1 RHOH MRC1 C1S HCST CRTAC1 TTLL7 C1QB EMP2 MS4A7 CD81 NUPR1 FSTL1 IGFBP7 COTL1 CAVIN1 AEBP1 OMD TYROBP FIBIN A2M ACKR3 DMD CLEC2B RBP7 EDIL3 ACTG2 SOST LUM NFKBIA IL32 RGS5 RERGL PDLIM3 MS4A6A H2AZ1 DST CD48 PALLD FABP4 C11orf96 PDLIM7 IGFBP5 SAMSN1 UBE2S SLA HLA-C FOXC1 NBL1 CRIM1 COL1A2 FRZB NAMPT LAPTM4A RARRES2 CCDC80 TNFAIP3 SERPING1 CD53 CXCR4 SH3BGRL3 ABRACL CFH LPP IL7R HTRA1 ITGB1 MAP1B CALD1 FBLN2 IFI27 SPP1 HLA-B CYBB NUCKS1 NFIX CD14 MFGE8 PDGFRB HLA-DQB1 CLEC7A PRKG1 SULF1 SCRG1 HSPB1 ACAP1 RAC2 VIM PLS3 MT1M HLA-E H2AJ COL6A1 OGN PTPRC RNASE1

Column: table_s5_bbae655.xlsx-Sheet1-Table_S5_Table_of_Signature_genes_for_prognosis-related_cells_in_ovarian_cancer_scPAS_cells_VS_scPAS-_cells
Genes (387): LHFPL6 MT-ATP6 TAP1 COL5A1 CKLF TIMP2 COX5A NR2F1 CD151 MT1E CRYAB MYLK DDR2 DST EGR1 PLOD2 CD3G CALHM6 C1QB EMP2 BCHE EPAS1 COL4A1 RGS5 MZB1 FOSB KRT8 SERPING1 MT-ND1 GNG12 HLA-C IFITM3 CXCL9 MT-CYB LUM POSTN LMNA FBN1 XBP1 COL18A1 COL6A3 DCN EIF4B INHBA CD9 SPARC ISLR SELENOK AHNAK SPARCL1 SSR4 IGF2 CAVIN3 MMP11 UPK3B CD2 LSP1 C11orf96 SLC40A1 ARL4C VCAN CPB1 APP SBSPON EEF2 STAT1 CAV2 TENT5C HLA-DRA CYTIP CTSZ SUB1 LPP SNCG CAV1 LAMA4 DPYSL3 CD37 GMFG MYADM CORO1A SRGN TYMP C7 IL6ST DUSP2 GNG11 CD52 PSME2 FLNA ANXA3 FCGR3A COL1A2 SLIT3 LRP1 SPRY1 CLDN1 CD3D TJP1 ADIRF NNMT CFH RDX HLA-DPA1 CCL5 LCP1 PDGFRB LAG3 SAMSN1 CYBB KRT7 NOTCH3 PLAC9 CALD1 FYB1 PCOLCE IGFBP4 EVI2B CRIM1 CLDN15 HLA-DQA1 IKZF3 PTMS ISG15 RGS1 JAG1 IRF7 TFPI LAP3 MSLN MDK AKAP12 ARHGDIB SERPINH1 CD14 FXYD1 LAPTM4A HSPB1 CXCL10 TM4SF1 CALB2 FKBP11 KRT18 CCN2 PEG3 PODXL VWF ID3 MT-CO3 COXFA4L3 FBLN1 AIF1 COL8A1 MCAM BCAM TMEM98 THBS2 MS4A6A MAP1B SH3BGRL3 HSPG2 IL32 KTN1 TUBA1A IGFBP5 SOX4 MFGE8 CLEC2D GLRX CD48 KANK2 CD74 VIM NAP1L1 TCEAL9 ARHGAP29 ID4 CD38 GZMB COL6A1 FILIP1L PRSS23 C1S HLA-DMA COTL1 TTC3 C3 KDR HERPUD1 CTSS THBS1 CCL3 TIGIT HP CAVIN2 MX1 CAPG IFNG CXCL13 CXCR4 ACP5 OBSL1 CST6 PLS3 DSTN NFIB SLAMF7 BEX3 PRG4 CDH11 ZFP36 CACNA1C SEC11C PRDM1 TIMP3 PALLD MEIS2 PTGIS COL12A1 LYZ FCER1G CRIP2 PBX1 PDLIM3 LTB ALOX5AP MYL9 ID1 JCHAIN CCN1 ACTA2 LEPROT RBP1 CAVIN1 RAC2 C19orf33 CCL4 TPM1 NCOR2 COL1A1 CTSH MT-ND4 MT-ND2 ITGB2 HCST RNASET2 PDLIM5 CD69 CD53 GJA1 HSP90B1 TFPI2 IGF1 GAS1 UACA THY1 LAPTM5 ST13 ITM2C HAVCR2 EFEMP1 SLFN12L IGFBP7 CFI KLF2 MT-CO1 APOBEC3G PTPRC SDF2L1 GZMA SELENOP LAMB1 COL11A1 SPP1 CCL4L2 PSMB9 MYH11 IER2 MORF4L2 RBPMS JUNB SPTBN1 NR2F2 PPFIBP1 COL5A2 RARRES2 COL6A2 CTSC MT-ND3 FSTL1 AEBP1 PLEK NKG7 CD68 RHOB GNLY CEBPD B2M NFIA HLA-DQB1 COXFA4L2 GAS6 MMP9 CYBA TSC22D1 ENAH CD27 CCDC80 ANTXR1 CD79A TYROBP WSB1 TCEAL4 C1R JUN HSPA1A FABP4 HLA-DPB1 SORBS2 MMP2 CLU FN1 S100A6 ALDH3A2 C1QC AOPEP HCLS1 ANXA1 COL3A1 YBX3 IL2RG BGN KRT19 SLPI ADAMTS1 COL4A2 IGFBP2 ZBTB20 ANGPT2 CSRP1 HEG1 S100A13 CNN3 PLA2G2A PCP4 CYBRD1 TIMP1 HLA-A S100A10 NFIC IGFBP6 HNRNPA1 GBP5 MGST1 S100A4 CTSL TPT1 MARCKSL1 APOC1 RHOBTB3 EPS8 SULF1 C1QA IGLL5 DERL3 FOS LAMB2 HLA-DRB1 RARRES1 EMILIN1 PROCR NR4A1 GPR183 ISG20 CTTN NBL1 CTHRC1 CPE SELENOM MGP PAWR HTRA1 LTBP4 HLA-B TPM2 TAGLN EEF1A1
